Paper: PMC10225883
Source: Rummagene, which extracts columns of genes from supplementary tables. Genes are given as human symbols even where the study used another organism, and not in the table's order.

Column: main.nxml--Patient_ID
Caption: to affect tumor progression and there were few changes after HPD (Figure 2B and **Table 2**)  Tumor driver gene alterations in paired samples of 6 HPD patientsPre-HPDHPD1AKT2CCNE1CDKN2ACDKN2BMCL1MYCPALB2PIK3CDCCND2HPD2CCND1FGF19FGF3FGF4SMARCA4EPHA3RB1HPD3HPD4KRASHPD5SMOHPD6
Genes (18): RB1 PIK3CD CCND1 FGF3 AKT2 FGF4 SMO CDKN2A CCNE1 MCL1 CDKN2B KRAS CCND2 FGF19 MYC PALB2 SMARCA4 EPHA3
